Source: Rummagene, which extracts columns of genes from supplementary tables. Genes are given as human symbols even where the study used another organism, and not in the table's order.

Genes (11): ITGB1 KIT CD9 CDH1 GATA4 GFRA1 SYCP1 SYCP3 REC8 ITGA6 EPCAM
Column: mmc2.xlsx-Table_S6-Table_S6_Antibodies

Paper: PMC12447337
